Source: Rummagene, which extracts columns of genes from supplementary tables. Genes are given as human symbols even where the study used another organism, and not in the table's order.

Genes (6): CCR7, CD8A, GPR183, MKI67, PCNA, SELL
Column: jitc-13-5-s001.pdf-0-Unnamed_7

Genes (14): CCR6, CCR7, CD160, CX3CR1, EOMES, GPR183, GZMK, IL7R, KLRB1, MKI67, PCNA, SELL, SLC4A10, TBX21
Column: jitc-13-5-s001.pdf-1-CD8A

Genes (17): CCR7, CD8A, CD8B, CTLA4, FOXP3, GNLY, GZMA, GZMK, IFI6, IL7R, KLRB1, KLRG1, LGALS3, NKG7, PASK, SELL, TIGIT
Column: jitc-13-5-s001.pdf-4-CD4

Genes (16): CCR7, CD8A, CTLA4, FOXP3, GNLY, GZMA, GZMK, IFI6, IL7R, KLRB1, KLRG1, LGALS3, NKG7, PASK, SELL, TIGIT
Column: jitc-13-5-s001.pdf-10-CD4

Genes (5): CCL3, CXCL2, CXCL8, EREG, IL1B
Column: jitc-13-5-s001.pdf-15-Unnamed_0

Paper: PMC12097017
